Paper: PMC5548054
Gene lists read by software from the paper's tables and supplementary files (Rummagene). Names were converted to human gene symbols, whatever the organism studied; row order is not kept.

Column: mmr-16-03-2707.nxml--Transcription_factor
Caption: compared with the normal controls, although their Log2FC values were lower than the threshold (**Table II**)  Transcription factors predicted to regulate genes in the gene functional interaction networksNFYAXBP1TAF1FOXO1AZNF143IRF8YY1ELK4
Genes (8): ELK4 FOXO1 IRF8 NFYA TAF1 XBP1 YY1 ZNF143
